Paper: PMC10350448
Source: Rummagene, which extracts columns of genes from supplementary tables. Genes are given as human symbols even where the study used another organism, and not in the table's order.

Column: 40635_2023_528_MOESM4_ESM.docx-0-Gene_name
Caption: Serum samples for de novo sequencing were prepared as described in Additional file **4**  Additional file 4: Material S1. Supplemental methods, Sample preparation for de novo sequencing. Table S1. Specific protein descriptions for the differentially abundant proteins according to neurologic outcome and temperature treatment. Table S2. Demographic characteristics of the whole study population stratified according to included and excluded patients. Table S3a. Full list of enriched biological processes for the elevated proteins according to neurologic outcome. Table S3b. Full list of enriched biological processes for the reduced proteins according to neurologic outcome. Figure S1. QC plots for the missing protein values in the proteomics data
Genes (41): LPA, GSN, PROZ, RNASE1, FGB, CPB1, EFEMP1, ITIH2, NIBAN3, B2M, IGFBP4, AFM, ASL, CST3, C7, KLKB1, PEPD, CHI3L1, PLA2G7, SERPINA3, TNXB, LCN2, AGT, SBSN, ITIH1, PLG, ANG, GPLD1, IGFBP2, FCN2, COL6A1, SFTPB, FGG, ITIH3, C3, SERPINA4, PCSK9, ICAM1, FETUB, CHGA, CCL14

Column: 40635_2023_528_MOESM3_ESM.xlsx-24-hour_timepoint-Unnamed_10; 40635_2023_528_MOESM3_ESM.xlsx-48-hour_timepoint-Unnamed_10; 40635_2023_528_MOESM3_ESM.xlsx-72-hour_timepoint-Unnamed_10; 40635_2023_528_MOESM2_ESM.xlsx-24-hour_timepoint-Unnamed_10; 40635_2023_528_MOESM2_ESM.xlsx-48-hour_timepoint-Unnamed_10; and 2 more
Caption: Comparison of the temperature groups **3**  Additional file 3: S3a. Protein abundances according to level of TTM for the 24-hour time point. S3b. Protein abundances according to level of TTM for the 48-hour time point. S3c. Protein abundances according to level of TTM for the 72-hour time point
Genes (295): MINPP1, PVR, APOA1, GGH, VCL, PGLYRP2, NRP1, FGG, PKM, SERPINA7, PRG2, FCN2, APOM, SBSN, GSN, ACTB, ALDOA, CFHR2, ANG, FCGR3A, MMP2, F2, APMAP, FN1, PEPD, KRT9, SPP2, FGA, LYZ, CLEC3B, MMRN1, CD93, MST1, AFM, GP5, HPR, HTRA1, CRTAC1, ECM1, ICAM1, KRT14, PCOLCE, APOC4, CAT, REG3A, QSOX1, ICOSLG, HSPA8, MPO, HSP90AA1, C1QC, HAMP, CFHR1, IGL, RBP4, LOC102724971, LGALS3BP, AZGP1, ORM1, KRT6A, KRT2, RNASE1, PI16, ADIPOQ, C4BPA, SERPINA5, ATRN, PRG4, APCS, C1S, LYVE1, C4B, LCN2, PTGDS, APOA5, NIBAN3, LDHA, PFN1, TGFBI, GSR, HSP90B1, VWF, HBD, SAA2, SERPINA6, GP1BA, APOH, PGLYRP1, LCP1, C7, APOA2, PRSS2, CFHR4, PON3, MCAM, CHI3L1, C9, DHX9, F12, SAA4, APOB, A2M, ANPEP, BLVRB, KRT1, COL6A1, ASL, VTN, PLA2G7, COMP, APOC3, SHBG, FETUB, HSPG2, PPIA, GPLD1, CLU, B2M, MAN1A1, SERPING1, PROZ, PROC, IL1RAP, C2, ADH1B, ENPP2, TIMP1, C4BPB, PRDX2, HGFAC, F5, S100A8, IGFBP4, SERPINA1, TKT, CRISP3, CPB2, ORM2, LDHB, HABP2, SELL, C4A, C1QB, LUM, C8G, ITIH3, KNG1, APOE, CD5L, PON1, HBG1, FBLN1, CFP, SERPINA4, APOF, C8B, SERPINC1, CETP, HPX, CST3, CFHR5, ITIH4, PRDX1, IGFALS, PCYOX1, HLA-A, LPA, LTF, F13A1, LAMP2, SRGN, GPX3, EFEMP1, CFI, APOC1, ICAM2, SERPIND1, MGP, SOD3, LOC102723407, SFTPB, CPB1, NID1, JCHAIN, TFRC, VASN, HSPA5, CKM, CSF1R, C1R, S100A9, TTR, HBB, F11, CTSD, HBA1, C5, BTD, CPN1, CNDP1, AMBP, KRT10, SERPINF1, SERPINA10, COLEC11, C3, KLKB1, APOD, AHSG, IGF2, CFH, DBH, CP, MASP2, AMY1A, C1QA, PZP, PCSK9, IGFBP6, IGFBP2, PPBP, F7, HRG, SAA1, C6, PIGR, GSTO1, CD44, IGLL1, PLXDC2, CPN2, SPARCL1, INHBC, APOC2, COL6A3, H4C1, THBS1, F10, CFD, ELANE, FCN3, F9, LCAT, SERPINA3, PLG, GC, FGL1, SLPI, TNXB, AGT, IGFBP3, PROCR, CD14, KIAA1958, VCAM1, APOL1, HP, A1BG, CHGA, MASP1, IGFBP7, FGB, YWHAE, CCL14, C8A, ITIH1, BCHE, CRP, LBP, PROS1, MMP9, ALDOB, PRTN3, CA1, FAH, C1RL, MBL2, SPARC, ITIH2, FCGBP, PF4, ALB, F13B, TF, SERPINF2, APOA4, CD163, ERN1, CAMP, CFB, LRG1, PLTP, PF4V1, CDH5, SELENOP
